Paper: PMC6855629 (part 3 of 4)
Gene lists read by software from the paper's tables and supplementary files (Rummagene). Names were converted to human gene symbols, whatever the organism studied; row order is not kept.

Column: pone.0225186.s008.xlsx-Sheet1-Unnamed_1
Caption: DEGs SK-N-SH.(XLSX)  Click here for additional data file
Genes (1156): MAN2A1, VCAN, NABP1, BLNK, MAP1LC3B, BAIAP2L2, DNAJC2, CANX, EFCAB14, MCU, STK17A, DUOX1, SLC6A16, RHOU, GPC4, FGF5, FILIP1L, PSMB9, IL21R, SCN11A, EPG5, PRKAG2, PODXL, PDIA3, MARCKS, CMKLR1, AMOTL2, RPEL1, OASL, KCNE4, SLIT2, SELENON, BST1, ARHGAP28, MYLK2, PDLIM1, SERPINB7, NIPAL1, EGFLAM, PPARG, PDGFA, NR3C1, EMP1, GPC1, NOTCH2, MAP1LC3C, DDX60, CDH20, PRR13, ACSF2, NELL2, SMAD3, TGFB3, HEXB, MCUB, EBF1, DDIT3, FZD7, PSG5, EEA1, FRRS1, SPATS2L, TLR6, CCDC85A, UPP1, PABPC4L, ARHGDIB, IRF9, PKP2, ANKRD50, PRICKLE2, GPM6B, TRIM63, LRRC8E, ANKRD45, ACTN2, NLRC5, GLIS2, CRYM, VDAC1, CDON, ADAMTS15, PTHLH, OLFML2A, FADS2, PTGFRN, FGFR2, LYPD6, SQSTM1, SERPINB9, DYNC2H1, SORBS3, VAT1L, SUSD5, SLCO2A1, RCN1, MDM2, SP110, TLCD2, EPB41L2, TRIM9, HKDC1, TMED5, HERC4, PDE5A, NACC2, HMGCS1, PRIM2, NLGN1, SPRY1, TNFRSF9, CACNA2D3, MGP, KCNJ2, ISG15, MX1, MKI67, SP100, CCDC160, IQGAP1, ABI3BP, NAGS, ARHGAP29, TRABD2B, IFI44L, ADAM12, SESN2, OSR2, MBOAT1, MDFI, LACC1, EDNRB, SHISA5, SLFN12, HERC6, MEGF10, NHS, L3MBTL3, MB21D2, SEC24D, CCNG1, GRB14, ZNF703, ASB5, SLC6A4, CRYZ, SPARC, PHLDB2, AHNAK, KLHL36, ITGB5, ERLIN1, ZNF467, HMGB1, TGIF1, ARHGAP5, CAV1, PMAIP1, CPVL, COL3A1, NFKBIZ, THBS2, UBTD1, DKK3, PDGFD, FIBIN, CFAP299, GLIPR2, FBXO6, FANK1, PTPN12, PPP1R15A, EIF2AK3, RAB13, CCDC80, CRACR2B, XAF1, BMP1, GABRA2, OAS2, ALS2, TMEM237, LIPA, USP24, FBLN1, DGKA, ARHGAP21, SH2D5, PHEX, NPAS3, TOM1L1, ECM2, LMNA, DCPH1, MYO5C, BDKRB1, ERICH5, ANTXR1, YARS1, TGFBI, GPCPD1, MT-ND1, CGNL1, RNPEP, SLC12A4, CHPT1, KMT2D, RIT1, SIX5, CMPK1, IKBIP, DBF4, VOPP1, LIFR, KPNA4, DNAI1, RDH10, LAMB3, WTIP, HECTD2, TNKS2, TGFB1, AIFM2, TTC27, STRADB, TRAM1, CKAP4, ADAMTS16, SP140L, KIF1C, MNS1, DDIT4, PRSS23, ADAMTS5, B4GALT6, CAMK2D, TAX1BP1, TNS2, GPR87, TIAL1, LIMA1, UGCG, CENPE, C1orf54, ASPN, SFRP1, BCL3, ATN1, PPP2R2A, NID1, SPRY2, TEAD2, PROCR, SCG2, FZD6, GFPT2, TMSB4X, IFI35, UEVLD, RUNX1, USP18, NFE2L3, PNPLA3, DEPDC1, DROSHA, AMOT, CD99, HACD2, PPIC, DEPDC7, DDX60L, GPRC5A, SCARA3, LURAP1L, CUTC, GLO1, SLC30A1, MGARP, IL15, UCN2, CDC50B, TFPI, TEP1, PSMA4, HEXIM1, ADRB2, ART4, MT-ND4, SAMD9L, LIPG, TBC1D1, FDXR, SEC63, GAD1, STK17B, ABCC2, PSG4, SLC2A12, SLC47A1, HNMT, SUCLG2, PALMD, PLEKHH2, MVD, KIRREL1, NEK10, BFSP1, DERA, PARP9, TENT5C, HES1, NHSL3, MAP3K14, KAZALD1, STARD8, FBXO32, ATP8B1, DCBLD2, KRT8, GABRA4, GDF15, CORIN, CCNYL1, CD59, NFATC4, LARP6, ATP8B3, COL5A1, TPM1, IFITM2, STX16, KAZN, KCNK1, RRAGC, LRATD1, DHCR24, HACD4, MID1, C1GALT1, SFRP4, SEMA3C, ASAP1, LRRK2, RDX, CASP8, SEMA5A, BTBD19, CHRNA9, CSPG4, GXYLT2, STOM, PBXIP1, TPST1, GRAMD2B, LRP4, RND3, STON1, WNT5A, EPS8, MYH3, MBD6, AJUBA, YES1, KIF20B, EIF2AK4, CAST, SERPINC1, MRC2, CYBRD1, FKBP11, PIK3CB, MT-CYB, MYOF, COL1A1, OSTM1, SNAP23, SGO2, TMEM217, PYROXD2, VLDLR, HS2ST1, DCTD, ZDHHC20, HSPG2, PARP14, BLOC1S2, GSG1, SEMA3D, ANP32B, SNX5, SIX1, COL11A1, SERPINB1, SPEG, MGAT2, MVP, IKZF2, COL18A1, ARL6IP5, LNX1, HLA-E, FHIP2A, TNFAIP8, NFIA, NAV1, NPHP3, QPCT, DNAJC13, SBSPON, PTGR1, SAMD9, SLC39A8, RGS2, ANKRD33B, NFE2L2, PLIN3, TARS3, MT2A, KCNN4, ODAPH, ARHGEF6, PLCE1, SGCD, NUCB2, PRKCH, CCNB1, ADGRL3, MYBL1, AKAP7, GRIN2C, STYX, RIC1, DRAM1, ATP8A2, ROR1, MT1E, WASHC2A, PTPN14, ERMP1, SLC8A1, PLK1, ARHGAP30, EOGT, JAM2, SPINK6, PID1, S1PR3, PALS1, GEM, PLK2, CPS1, HSDL2, POLR2A, ALPK1, MATN2, TRIM21, ANXA5, IDH1, GLRX3, DTX3L, SLC16A12, CPA4, CLMB, CSRP2, MYO5B, CSF1, HTR7, ZFP36L1, ITGA4, SPSB1, ADCY8, BAMBI, NFAT5, FOXO1, THY1, NPEPPS, NPAS2, LYPD1, B2M, CEP55, BAG2, ISOC1, TYRP1, CAVIN2, ABCA1, S100A10, B4GALT1, RAI14, EHBP1L1, RNF6, HMOX1, LTBP1, LANCL3, SOCS3, LDAF1, STK3, ANK3, SLC66A3, AMIGO2, TNNT2, IRX3, SPP1, PPP2R5A, CHST15, PTPRG, RAP2B, GPX8, CDH7, PLAT, ITGA5, BTG2, HSP90B1, BAK1, ELF4, CDC50A, RGS20, CAPN2, NAMPT, UFL1, TMTC2, SLFN5, LRRC15, PPA2, GALNT7, TRIO, TWF1, H4C12, MACF1, MPDZ, MOV10, ACP3, MALT1, MSX1, FNDC3B, GSTO1, CDC20, OLFML3, SOX6, P3H2, SRGAP2, ITGB1, NAV2, IFITM3, FZD8, RUNX2, CTNNAL1, CEP112, DOCK5, PLEKHA5, OCIAD2, MTCL1, YWHAZ, RRBP1, FLACC1, LDB2, PRNP, RBM43, VDR, GIMAP2, HRH1, TTLL7, ANXA2, GAP43, FLNB, EFNA4, DCN, COL27A1, CCDC169, EDEM1, HERC5, ODC1, RGS16, LYST, TUBB6, GRAMD1C, CCDC3, ANTXR2, HOATZ, LAMP5, ARHGAP20, TAP1, SVEP1, TCF7L2, IGFBP7, LRRC8B, ATP1A1, GALNT1, PPL, CLIP1, CNTN3, PTN, CRTAP, SMG1, PTTG1, TEX36, PLAU, CCDC148, C10orf90, AHNAK2, PITPNM2, PLAGL1, TGFBR2, EHBP1, ADORA2B, WWC2, NRP1, IGF2BP2, TNFRSF1A, RHBDF1, GYG1, ERAP1, MME, NTN4, PLSCR1, CXCL8, ARPC1B, ST3GAL1, INSYN2B, CXCL10, WWTR1, LUZP1, PSME1, PAK2, ZC3H7A, LCOR, FUS, RGS10, ART5, RRAS2, IL6ST, IRF1, CYRIA, RAB32, HLA-C, KCNAB1, GARIN4, SLC16A4, LAMC2, HPX, COL7A1, BMAL2, LGI1, NR1D1, CARMIL1, BMP2K, FLVCR2, MCTP2, ANKRD52, INO80, PCDHGA10, TMEM65, NDNF, PALM2AKAP2, FOS, LYPD6B, RREB1, RAB31, ACSL3, LAYN, INSYN2A, LMAN1, RNF182, IL13RA1, HSD17B3, PLEKHA2, SPATA18, PPP1R3C, ANKRD28, PCYT2, CASP10, PLN, ABHD4, CDCA2, CREB3L2, RBPMS, ZCCHC24, FREM1, SLC16A9, ADAMTS6, ADAM9, COL5A2, INPP4B, CALCRL, FAS, PLEKHA7, SMAD5, OCLN, BASP1, KPNA3, GINM1, TENT5A, ELK3, LMCD1, ASPH, C6orf141, CFAP54, NSDHL, TMTC1, SLCO3A1, ARSJ, BHLHE40, NOTCH1, SYPL1, NBPF20, AKR1B10, MFGE8, BCAR3, BTN2A2, HTRA1, RHOC, CYSLTR2, ADGRG1, ENOSF1, MR1, EFNB2, LAMP2, MANBA, RAB8B, SCN1B, FAT4, TNFSF9, TOP1, PTP4A1, TNFRSF10B, IQGAP2, FBLN5, KCTD12, ITGA2, CD109, DAB1, CMPK2, SLC7A11, DOCK11, COTL1, RGL1, ALPK2, GBP3, FUCA2, OLFML2B, PLS3, AMFR, ANGPTL1, HAS2, ANXA3, PABIR2, SPDL1, CDCP1, MERTK, FBN1, BAG3, SOX5, RUNX1T1, PCDHB2, NT5E, CDK15, CYSTM1, NEB, SRPX2, FGF2, COLGALT2, KCTD9, DNAJB4, PACS1, LRP1, SERTM2, GAB3, FAM111A, DOCK1, ZNF521, HGF, DBI, DCC, JCAD, SFT2D1, SGCE, ZNF106, PHLDA3, IFI44, DIO2, BDKRB2, CASP6, SDCBP, GJA1, SMNDC1, PLD1, IGFBP4, RPS27L, SLC38A11, IBTK, RAPGEF5, RBPMS2, MAP3K8, QSOX1, ENC1, C1orf115, THSD1, IRAG2, HMMR, ARHGEF26, FXYD5, FSTL1, PHF11, SLC9A1, SYT6, SYTL2, ANO4, TAGLN2, LRP1B, FRMD6, KCNK13, BTN3A2, SOX2, ARHGAP10, BNC2, NOTCH3, MAN1A1, ITPKB, PYGL, PSTPIP2, UACA, WWC1, RAB43, ARHGAP11B, TJP1, PDE7B, GXYLT1, EIF2S3B, MAK, ADAMTS3, PRAG1, KTN1, PKM, TLCD4, MBOAT7, CA12, ABLIM1, PLP1, TJP2, IL31RA, TLR2, TPPP3, GPR37, CDO1, ECSCR, P4HA1, RIGI, PDS5B, IGSF3, PIK3CD, MAML2, LIMS1, CLCF1, HEBP1, LAMB4, RIMS2, LCP1, IL6R, APOBEC3C, PXN, CNTNAP2, HPD, FTH1, APCDD1, S100A2, IFIT1, LCAT, JADE2, TMEM87B, RRAD, LRATD2, ME1, TMEM144, ACAT2, WLS, CD82, ERBB3, MEST, CTSL, OGFRL1, ANKRD2, NRG1, DNMBP, IL1R1, PSMB8, RFX7, HSPA5, PDGFC, CRISPLD1, LHX8, PDP1, RRM2B, NFE2, CTSS, SSC5D, RILPL2, POU2F3, CIT, PADI3, TRIM5, ST3GAL5, LDHA, NUDT4, C3orf52, TRPV4, IRF7, DIRAS3, ADAM33, LUM, MMP14, TXK, PDZRN4, SPACDR, SIX4, SPRN, NFATC2, CATSPERT, RASSF4, COPZ2, MOCOS, SMCO3, PROM1, PTPRE, GABRP, SLC38A6, STK26, YAP1, CYTL1, TRPS1, FRMD4A, RFFL, TIGAR, CUL1, PDIA5, PCGF5, SMPDL3A, ADAMTS12, UGP2, BCL2L12, AXL, CPED1, ANXA4, NPIPB4, MAOB, TNFRSF19, SDC2, TLR4, PLEKHF2, PLCD3, LAD1, NTS, ARRDC3, TMEM37, EDEM3, HAS3, SIPA1L2, EPHB3, SQOR, PPFIBP1, KIAA1217, NALCN, CDH18, VMP1, PDGFRL, ALOX5AP, TNNI1, ADAMTS20, DEPP1, IER5, NIBAN1, IFIH1, ERAP2, H4C11, TTC39B, LRRC40, NEK6, PALLD, SGK3, CATIP, NPC2, RNF213, UGGT2, GCLM, ATP2B4, MICAL3, EHD2, ITGA3, EMP3, FERMT1, METTL24, PLPP4, RSAD2, IDI1, ST6GAL1, CREB3L1, MOB3B, S100A6, FAP, QKI, PIWIL4, USP14, ASB9, CDKN1A, IFIT3, TMEM200B, S100A3, ABCC3, CD44, STEAP1B, F2RL1, NBPF10, ITM2A, PSME4, GNG12, MYPN, SCRG1, EPHX4, LGALS1, RBM47, KDR, YBX3, TLR3, TLR1, UBE2H, CTHRC1, ZFHX4, HACD1, DDB2, B3GNT5, EVI2A, MUC1, HSBP1L1, P4HA2, TMEM63A, ZNF267, SMO, SLC30A10, ATF3, LOX, S100A11, ITGBL1, PHLDA1, PIEZO1, KIF13A, EDN3, FHL1, MEIS1, TRANK1, MT1X, SYT9, GBE1, KDELR3, TRIM25, PLCL1, PEA15, PADI2, KCNMA1, PTX3, HCCS, NEK7, NRCAM, TWSG1, LHFPL6, STRIP2, KLF5, OSGIN1, ZNF385A, TSLIG3B, SNTB1, S100A16, FABP3, LRRC17, EPHA2, MYLK, FGFRL1, PBX1, TNS3, SSR3, SOCS1, SMAD1, ARHGAP18, MT-ND2, ANXA1, TNFRSF10A, TPBG, SLC25A30, HEG1, SLC22A1, ZNF217, TGM4, IFIT2, LONRF2, EFHD2, SLC38A4, LDLRAP1, IRAK4, GAS2L3, SPOPL, TEC, ANXA11, TRIP6, MANF, E2F7, CEP170B, SRPX, NUP62CL, SEMA3E, PON2, TMEM154, ECT2, GFRA1, SLC37A1, TRIM59, VEPH1, LPCAT2, LEPR, SERPINE2, UTRN, S1PR1, IL32, REST, NMI, LGR4, NPY, SEMA3A, GASK1B, KCNN3, FAM114A1, OTUD7B, NQO1, PRSS35, SLC17A8, SH3BP5, PTGER2, BAIAP2L1, NBPF14, ITSN2, SON, MICALL2, ITGA9, LMO4, IFI16, MOV10L1, NRIP3, SVIL, OPTN, ITGA6, GRIA3, VXN, FILIP1, PTGFR, GDF6, NEDD4, MBNL2, GALNT10, SYTL5, HCLS1

Column: pone.0225186.s008.xlsx-Sheet1-DEGs_downregulated_in_SK-N-SH_MEIS1_OE
Caption: DEGs SK-N-SH.(XLSX)  Click here for additional data file
Genes (728): L1CAM, KCNG1, SEZ6L, KCNH8, ING5, ZDHHC2, ALK, ZNF653, MPPED2, IRF6, ZNF98, SGCZ, COL9A3, NCAN, TMEM151B, STMN2, ZDHHC15, PROKR1, PNMT, FGF1, ARK2C, LMOD1, TTBK1, MFSD12, LYN, GTSF1, GPR173, PTOV1, ADARB2, MYLK4, KATNB1, TLE6, PEX5L, CYGB, ZNF729, STX1A, KCNQ2, CALB1, TSHZ3, TAS2R31, EXOSC4, AMER3, EPHX2, OBSL1, EVC2, CACNA1B, MTURN, EMILIN2, KIFC2, PPP1R3E, PDZD2, DCHS1, RELN, SYT11, TLX2, STXBP5L, ADGRV1, CBX8, P2RX6, GNG7, CA11, CNTN1, DOC2B, HPDL, CDK10, HPCA, ZBTB12, BMP8B, PRKCE, TSPAN2, E2F1, GCH1, SH3BGRL2, CHTF18, NPIPB7, NPY2R, BMP7, NEUROG2, HEXD, MTCL3, SLC22A17, ZDHHC22, RPS18, NCOA5, GLCCI1, SCN3A, STMN4, PLCH2, RADIL, CABLES1, EPHA7, BRSK2, YPEL1, CTSF, NOL4, ATAD3C, NALF2, GAL, MAP1LC3A, DHPS, MAP3K10, HSPA1A, CBLN1, PNMA2, PLEKHG4B, IRF2BP1, SH3GLB2, RAMP3, ANKRD13B, CAMTA1, OBSCN, RPS6KA6, RPS15, CHGB, IL20RA, SORCS1, PPM1L, KBTBD11, PTGDS, ESAM, ZNF33B, UNC79, RPS27, ACBD7, SCRN2, SPTBN4, FBXL15, FOXK1, CADM1, PHF21B, DGKI, AP3B2, OLFM2, CTDSP1, PRRT4, NCAM2, THEM6, SLC12A5, PTPRC, PCMTD2, RPS21, TUB, ZSCAN18, SYTL4, TFR2, KCNH1, ZMAT4, BRME1, KCNQ1, FAM43B, ATP8A1, ASB13, GREB1, BRSK1, CPE, QTRT1, APC2, RAMP2, SPTBN2, EPHA10, ROBO2, PCDHGC4, MYCN, PCED1A, DMAC1, GPR19, WDR6, ALDH6A1, SLC10A4, CHMP2A, CMTM1, IGSF9, GFRA3, SPINT2, ZAP70, EXOSC5, HRH3, PPM1N, PIWIL1, RTN1, ANK2, RASL11B, TUSC1, PHACTR3, FAM171A2, HES6, LLGL1, ABTB3, RTBDN, NDN, RPS25, PCBP3, RPL23A, CPLX1, PTPRU, RPL18A, DUSP26, C14orf132, GOLGA7B, ASPDH, SLC27A5, SLC7A14, ACTL6B, H2BC4, RIPOR3, TIMP3, MANEAL, NKPD1, MST1, TMEM74B, STKLD1, CALCOCO1, H4C3, ZBTB7C, B3GAT1, N4BP3, EXD3, UNC5A, TGIF2LX, ABCG1, TMEM132A, HS3ST2, ST8SIA3, RAB40B, NUDT3, CELSR2, BMPR1B, KCNH7, NRXN2, ZNF423, CCDC78, PCSK1N, IQSEC3, JAKMIP3, AIP, TTC9B, PROB1, ZNF99, BEX4, SIX3, TAFA5, OCA2, ADAMTS19, SYT3, TMEM178B, KIAA0408, RERG, CELSR3, KCNN1, GTPBP3, GAREM2, NOS1AP, AGAP2, ZNF718, C12orf57, NUTM2D, ATP6V1G2, PCDHA8, LRRC61, CACNG4, LRRTM2, ANKRD6, MTSS1, H2BC15, CDK5R1, PROKR2, FXYD6, RNF227, BCL2, USP11, CHRM3, UNC13A, CUX2, SOX4, JUND, CACFD1, HGFAC, ZNF677, KLF15, SCN5A, JRK, EPHA8, NAPB, NTN3, APLP1, ERBB4, LZTS3, SLC29A4, ZNF728, MAP6, SYNPO, YBX2, TMEM198, FOXO3, SYNGR1, N4BP2L1, B3GALT1, ZNF676, ZNF783, PARP6, TRAPPC6A, BEX2, DNASE1L1, ZAR1, RPS29, TSPOAP1, RUNDC3A, NECTIN3, ZNF780B, BAG1, RPS11, XKR7, CXXC1, KIF5C, HDHD5, SBF1, INA, ADRA2C, APBA2, MAGEB2, SYP, MYC, PKD1, PLEKHG4, ADCYAP1R1, SCAMP5, NAT16, SPSB4, CRTC1, SSTR1, PDXP, CHRNA3, SLC12A3, RIMKLA, CHRNB2, ZNF723, RUFY3, ECSIT, PRRG1, SYT5, PHOX2A, SLC45A2, CAMK2N2, DNASE1, FOXP1, CYP21A2, KCNA3, PEG3, TMEM45B, TKFC, TMEM266, ZNF135, PMEL, MYT1, CCDC68, CARMIL2, PLPPR5, FAM171A1, RNF157, CELF5, IRF2BP2, PAQR4, KLHL35, ZNF732, SNX22, BIN1, DYRK1B, CYTH1, ARVCF, HAND1, DUSP15, SYTL1, TRIM47, TMEM108, LHFPL4, ADAMTS13, RNFT2, VPS51, EFS, CELF4, SLC25A27, ARRB1, ACVR1B, BDH1, BKGD, CNTN5, IRGQ, LRRC56, CCSER1, ACVR2B, OPRM1, TIAM1, CCN2, GNG4, IGFBPL1, STOX2, MAPK8IP1, DDC, CAMSAP3, ABCA2, CHGA, PTCHD1, SVOP, H3C4, WDR86, FNDC10, C8orf82, ZNF257, NCKAP5, ZNF679, SAMD4A, ASPHD1, ADGRB3, MCF2L, EMID1, TMEM258, C22orf39, FAXC, FOXRED2, PAK5, PINLYP, TFAP2B, TMEM51, EBF4, RELL2, TACR2, RTN2, IGSF9B, DNAJC6, SMIM18, MOAP1, SLC6A11, ZBTB40, BSDC1, ZNF704, SHC3, ZNF497, RABAC1, UCN, CADM2, KLF13, ASRGL1, BEGAIN, SMPDL3B, RPL18, ATP2B2, EEF1A2, DGAT2, RINL, MGAT4A, GPSM1, PITX1, EPHA6, RD3, PRDX2, RALGDS, HS6ST2, VWA5B2, FBP1, CEND1, DNAJC5G, MCTP1, ZFP14, RPS28, GDAP1L1, DPT, PAN2, NSG1, SCN1A, CD163L1, RPL37, CELF3, ARL4C, NT5C1A, RIMBP2, ATP6V1G3, C11orf96, NRXN1, TMEM119, DUSP2, BBLN, BEX1, DPYSL5, TRMT61A, RNF175, ANO8, RAB3C, GPC5, TMEM163, SMPD3, MTMR8, TMEM59L, NMNAT2, TMEM179, EFNB3, HDAC5, COL23A1, SLC1A4, ADAMTSL2, ROR2, DOC2A, ZFTA, XK, PCDHB15, ITPR2, TAGLN3, IDUA, CRMP1, HTR1E, STMN3, MVB12A, WIZ, OPA3, GALNT14, COQ8A, ZNF727, ETNK2, KIAA1614, JPH3, SESN3, MSI2, CLCN4, NPDC1, NPM2, MZF1, KIF26A, RHOBTB2, GATA2, SH2B2, CNTFR, TMEM151A, NOTCH4, UBXN10, GTF2IRD2, PLCD4, RAMP1, FOXO4, FBLL1, MEGF8, COX4I2, ZNF48, TNNI3, FAIM2, GTF2IRD2B, SHISA9, BAG6, DNER, H2AC6, ARSD, PXDNL, PPP1R3F, FOXN3, PTPRN2, DMTN, UQCC2, RAB11FIP4, SATB1, SMIM45, FAM163B, CTU1, ING4, TRIB1, CTC1, SNAP91, UNC80, SLC1A1, INSM2, NKAIN1, ELAVL3, ZFYVE28, YIPF4, CHRNA7, RPS19, PODXL2, MYO7A, MATCAP1, ISL1, C1QL1, NALF1, NPTX2, DDX25, HPCAL4, ZNF428, ATCAY, SLIT1, ZNF835, MAGEC2, DLK1, TXNDC16, SHD, ADCY1, TENM1, SLC37A4, RPS14, TRIL, PICK1, NRSN1, LHX6, AGAP1, PDZD4, LHX9, GARIN5A, MGAT5B, ALDH16A1, HRK, ABAT, LRRC4C, CDCA7L, HDAC6, RIT2, ARHGAP36, SORBS1, FAM163A, EML5, RPL13, SLC33A2, SLC2A4, MUC15, WDR18, ATP1B1, EYA1, SCN2B, MAML3, THSD7A, DAND5, LANCL1, CD200, SFMBT2, TSTD1, NNAT, VPS52, GPC2, TLE2, ATXN7L2, FGF17, ZNF446, DBH, SEZ6L2, ELAVL2, PC, HCN3, PTPRN, ATP1A3, TP73, LEF1, PRRX2, ZNF713, C12orf76, CBFA2T2, FGFBP2, ZDHHC23, NCDN, ACHE, PACS2, NRP2, MAPT, WNT7A, SNAP25, RBM4B, CNTNAP4, SCG3, GABRB3, NUMA1, FUZ, KCNK9, LBX2, KIF1A, SLC35D3, SH3BP2, CPLX2, H2BC13, DOK4, PPIP5K1, YPEL3, GHDC, PGBD5, SGSM3, SRRM3, DLL3, SLC2A1, ZNF722, ECE2, DPH2, AMT, GRIA4, RBMS3, FLRT1, KCTD7, SS18L1, MAPK8IP2, H1-10, SLC29A1, HSD17B6, TMTC4, VSTM2A, TGFA, WWC3, UCKL1, RPS6KL1, NRTN, GCNT2, DPYSL4, F12, LMO1, FOLR1, PRCD, CBLN4, KLHL24, CARHSP1, FRMD4B, PRR19, RPP25, LASP1NB, INSR, PRSS3, ZNF208, RFTN1, FSD1, TMEM129, TAC3, CNTN4, ASIC4, IZUMO1, B4GALNT4, MACROD1, KAT8, TLX3, MXD4

Column: pone.0225186.s008.xlsx-Sheet1-Unnamed_7
Caption: DEGs SK-N-SH.(XLSX)  Click here for additional data file
Genes (741): PEG3, JAKMIP3, OLFM2, ZNF713, LRRC56, ALDH6A1, ZNF653, H2AC6, EMILIN2, RPS19, RPS11, SORCS1, BEGAIN, NDN, HPDL, FAM163B, AIP, SLC2A4, BCL2, SMIM18, ADARB2, SYNPO, ZNF732, MPPED2, ZNF783, ASB13, ZFTA, BAG6, ADAMTS13, FGF17, MTSS1, LRRC4C, C12orf57, ABCA2, TP73, TRIM47, STMN2, GATA2, FOXN3, TMEM129, H4C13, FXYD6, GPR19, CMTM1, ALDH16A1, STKLD1, ZNF728, TSPOAP1, DHPS, GABRB3, AGAP1, RPL18, BDH1, COX4I2, RINL, WDR86, DCHS1, MEGF8, NCKAP5, CELF3, ANK2, AMT, KCNG1, CNTFR, ZNF835, RHOBTB2, BMP7, GDAP1L1, EVC2, NUMA1, RERG, PTPRN, DGAT2, ZMAT4, TSHZ3, KIF26A, KLHL24, LANCL1, CNTN4, TNNI3, ABTB3, MYLK4, CELSR3, PAQR4, GAL, PDZD2, DYRK1B, BEX2, APC2, TTBK1, YBX2, CLCN4, KCNH7, FSD1, ZAR1, MAP6, ADCY1, H4C4, DNER, GRIA4, KIAA0408, C12orf76, ADCYAP1R1, LRRC61, YPEL1, IGSF9B, PDZD4, LHFPL4, TAFA5, GAREM2, TLX3, FOXO3, DNAJC6, SLC33A2, GPSM1, EPHA10, OPRM1, PRRT4, OPA3, ZNF135, RTN2, SS18L1, WIZ, DUSP15, DGKI, FGF1, SOX4, NCDN, NALF2, SHISA9, MZF1, ESAM, FNDC10, PCDHA8, PPIP5K1, PROKR2, BMP8B, MOAP1, HDAC5, TMEM59L, ZNF677, FBP1, LMOD1, STXBP5L, CACNA1B, TMEM51, WWC3, INSM2, SNAP25, EPHX2, SMPDL3B, ATP6V1G2, HEXD, DMTN, ATP1A3, DMAC1, COQ8A, SLIT1, ZBTB7C, IRF6, HSPA1A, SMIM45, C11orf96, INSR, RNFT2, PGBD5, MACROD1, EEF1A2, HES6, NRP2, BEX4, PHOX2A, TMEM108, EFS, MTCL3, PCDHGC4, RPS14, RPS18, ZAP70, SCN2B, APLP1, RASL11B, FOXRED2, DPH2, GLCCI1, JUND, AMER3, SYT3, WDR18, RPL18A, DNASE1L1, RABAC1, GHDC, NTN3, ETNK2, CDK5R1, MTURN, RAMP1, TMEM266, CHGB, ATP8A1, ZNF676, VWA5B2, SNAP91, CXXC1, SCAMP5, DLL3, SLC10A4, ZNF723, GCNT2, ASRGL1, ZNF446, SYTL4, ZNF98, PCED1A, MVB12A, SCN5A, DOK4, PICK1, TLE6, LHX6, ADAMTSL2, GTPBP3, MYC, PTPRU, SYP, CCSER1, ARL4C, EML5, KIF5C, ZSCAN18, ARRB1, N4BP3, HAND1, DDX25, PITX1, CELF4, PLCH2, PTOV1, SGCZ, CYB561D2, DGKK, CTDSP1, LZTS3, TMEM151B, SPTBN4, CBX8, SCG3, TMEM119, TMEM179, RAB11FIP4, CHTF18, PC, SH3GLB2, SLC37A4, WNT7A, CBFA2T2, H4C9, ACVR1B, SBF1, SEZ6L, ZNF33B, MXD4, PDXP, PHACTR3, SESN3, CADM2, NPY2R, APBA2, IDUA, EPHA8, NEUROG2, MYCN, EFNB3, OBSCN, PRSS3, F12, SRRM3, DAND5, HSD17B6, CABLES1, GARIN5A, GNG7, UQCC2, RPS28, TMTC4, DOC2A, TMEM178B, INA, RIMKLA, ZNF208, RTN1, LLGL1, KCNQ1, NAT16, H3C4, RPL23A, LASP1NB, THSD7A, H4C1, BIN1, EMID1, GOLGA7B, TRAPPC6A, NCOA5, MST1, TMEM258, ZNF497, GPC2, UBXN10, CPLX1, TRMT61A, QTRT1, ISL1, SH3BP2, EYA1, ACHE, PCMTD2, BEX1, PCDHB15, SATB1, XKR7, CNTN5, ZDHHC23, KCTD7, UNC79, DOC2B, ASPDH, PPM1L, RNF175, RD3, SYT11, TENM1, FBXL15, MAPT, VPS52, SORBS1, DNAJC5G, ZNF229, CYGB, BBLN, TKFC, ZNF257, ZNF99, RELL2, CEND1, USP11, RPL37, MGAT5B, SLC7A14, PAK5, ANKRD13B, CACFD1, PRKCE, PXDNL, XK, CADM1, ZDHHC15, JRK, RAMP2, PNMA2, PRCD, SLC27A5, CELSR2, CCDC68, E2F1, MAGEC2, NUDT3, SSTR3, EXOSC5, ZNF780B, ADGRV1, RUFY3, PROB1, NSG1, BRSK1, ITPR2, PRDX2, ZNF428, PTPRN2, NPDC1, FAM171A2, FBLL1, PTPRC, HDHD5, MSI2, KBTBD11, KLHL23, OCA2, GALNT14, TMEM151A, CAMSAP3, PRRG1, CAMTA1, PLPPR5, HTR1E, ATP1B1, CHRM3, RPS6KA6, NRSN1, KIFC2, CCDC78, RBM4B, FAXC, CELF5, GREB1, NRXN2, ZNF729, DBH, TGIF2LX, SLC35D3, TRIL, IQSEC3, RIT2, SH3BGRL2, TGFA, DLK1, CAMK2N2, RTBDN, YPEL3, NOTCH4, HS3ST2, IL20RA, SLC29A4, DPT, GCH1, NCAN, CDK10, SCRT1, PODXL2, C8orf82, ST8SIA3, BRME1, COL23A1, PACS2, PPP1R3F, SLC12A3, ARK2C, DDC, TFAP2B, SLC2A1, NRXN1, SCRN2, PMEL, GPC5, FUZ, RALGDS, RUNDC3A, PEX5L, RPS15, LHX9, TFR2, ELAVL2, SLC22A17, HCN3, CHGA, ZNF704, H2BC13, KLF13, B4GALNT4, ING5, H3C6, C14orf132, DPYSL5, NCAM2, RPP25, SYNGR1, CPLX2, ADRA2C, JPH3, MUC15, NKAIN1, RAMP3, RPS21, TIAM1, ZBTB40, CBLN1, SLC1A4, ING4, CTU1, ZNF718, TAGLN3, VPS51, HRK, TMEM132A, ARSD, TMEM45B, SCN3A, H1-10, CUX2, ANKRD6, SCN1A, SHC3, KLF15, LBX2, ELAVL3, FOXP1, ATAD3C, ARVCF, H4C2, PRRX2, TXNDC16, TSTD1, RPS25, KCNN1, ACBD7, GTSF1, EXOSC4, PPM1N, ZDHHC22, SIX3, NNAT, IZUMO1, CD200, IRGQ, ZFP14, SLC12A5, UCKL1, CALB1, SMPD3, TTC9B, SLC35E2B, C1QL1, ACTL6B, ABCG1, GTF2IRD2B, ZNF679, LEF1, RAB3C, PROKR1, MAP1LC3A, ATP2B2, AGAP2, MAPK8IP1, ATCAY, PTCHD1, HPCA, BMPR1B, TLE2, H2BC15, SEZ6L2, PKD1, HRH3, RPS27, PLCD4, ZFYVE28, RELN, CHRNA3, CNTNAP4, NALF1, GFRA3, ASPHD1, LRRTM2, RIPOR3, HDAC6, TSPAN2, RADIL, SSTR1, KLHL35, PLEKHG4, PNMT, SVOP, MCF2L, HGFAC, DNASE1, B3GALT1, SPSB4, PARP6, MCTP1, GNG4, TUB, TMEM198, HS6ST2, ZNF423, EPHA6, CCN2, ZNF48, FAM43B, SLC6A11, LMO1, DUSP2, MAPK8IP2, EPHA7, PCBP3, IGFBPL1, N4BP2L1, CA11, ERBB4, SAMD4A, TLX2, ARHGAP36, CNTN1, KIAA1614, MYT1, ABAT, NAPB, FAM163A, UCN, RPS6KL1, CRMP1, L1CAM, PIWIL1, RIMBP2, AP3B2, TUSC1, FRMD4B, SLC25A27, KCNK9, SNX22, H2AC15, IRF2BP1, PAN2, NECTIN3, BRSK2, KAT8, ATP6V1G3, GPR173, FGFBP2, TACR2, ROBO2, PHF21B, ECE2, CARHSP1, CD163L1, CBLN4, ANO8, COL9A3, CPE, CTSF, ZBTB12, FAIM2, MAML3, LYN, NPTX2, STX1A, ASIC4, RBMS3, MATCAP1, TAS2R31, SGSM3, EBF4, DUSP26, CHRNB2, H3C1, NOS1AP, ROR2, EXD3, B3GAT1, MAP3K10, SYTL1, P2RX6, KIF1A, PTGDS, CHMP2A, DPYSL4, MAGEB2, STOX2, FAM171A1, RNF157, NOL4, H4C3, ALK, KCNQ2, TRIB1, CALCOCO1, BAG1, C22orf39, SPINT2, FCGBP, TAC3, SHD, NPIPB7, CARMIL2, CHRNA7, ZDHHC2, STMN4, STMN3, YIPF4, FOXO4, ADAMTS19, FLRT1, UNC5A, CYTH1, FOLR1, PLEKHG4B, BSDC1, KATNB1, SLC29A1, KCNH8, ACVR2B, NKPD1, SYT5, OBSL1, MANEAL, PCSK1N, MGAT4A, BKGD, IRF2BP2, UNC13A, UNC80, SLC1A1, KCNA3, MFSD12, PRR19, CDCA7L, RPS29, TMEM74B, WDR6, THEM6, GTF2IRD2, RPL13, SH2B2, IGSF9, MYO7A, ADGRB3, FOXK1, ATXN7L2, NUTM2D, CTC1, TIMP3, MTMR8, ECSIT, PINLYP, H3C10, NPM2, PPP1R3E, NRTN, CRTC1, SFMBT2, VSTM2A, SLC45A2, NMNAT2, NT5C1A, CYP21A2, KCNH1, TMEM163, CACNG4, RFTN1, RAB40B, HPCAL4, SPTBN2

Column: pone.0225186.s003.xlsx-Sheet1-DEGs_activated_by_MEIS1_in_human_cell_lines; pone.0225186.s003.xlsx-Sheet1-Unnamed_1
Caption: As a result, 128 genes were activated and 239 genes were repressed (Fig 2A, **S1 Table**)  Human cell lines DEGs.(XLSX)  Click here for additional data file
Genes (118): RRAD, EPHX4, CDCA2, STK17B, FZD8, VDAC1, ENC1, SPATS2L, SYTL5, SPOPL, PON2, TTC27, PTGER2, MAP3K14, ATP1A1, KTN1, EFHD2, MB21D2, IL6R, STK17A, TIGAR, SIX1, ACAT2, CDCP1, ALS2, GBE1, RUNX1, CDC20, RRBP1, GCLM, MT1X, RDH10, KCTD9, SPRY2, HMOX1, TJP2, PLK1, TWF1, LYPD1, KIF20B, KLF5, DHCR24, PCYT2, RAB31, SLC30A1, F2RL1, LUZP1, GLRX3, SP110, IER5, PTGFRN, ODC1, DBI, SGO2, TUBB6, FGFRL1, EFNB2, VDR, LRRC8E, FERMT1, KIF1C, PEA15, ANXA2, SLC9A1, LDHA, TRIM21, RBM47, HMGB1, BAG3, RAI14, MICAL3, CD59, ANKRD52, NACC2, AIFM2, S100A2, GALNT10, BMAL2, DNAJC2, GJA1, RAP2B, PSG4, SNX5, CASP8, PLK2, TJP1, BAG2, BAMBI, HEXIM1, SPDL1, ZNF267, NSDHL, MICALL2, LAMB3, RND3, YWHAZ, SIX4, MT2A, CUL1, E2F7, MBOAT7, LGALS1, ELF4, CEP170B, LDLRAP1, PIEZO1, BCL2L12, PRR13, CENPE, KCTD12, SOX2, PKM, FRMD6, IRF9, CPA4, CMPK1, SQSTM1, BAK1

Column: pone.0225186.s003.xlsx-Sheet1-DEGs_repressed_by_MEIS1_in_human_cell_lines; pone.0225186.s003.xlsx-Sheet1-Unnamed_10
Caption: As a result, 128 genes were activated and 239 genes were repressed (Fig 2A, **S1 Table**)  Human cell lines DEGs.(XLSX)  Click here for additional data file
Genes (211): PEG3, MYT1, ALDH6A1, PAN2, SGCZ, NRXN2, PNMA2, EBF4, FXYD6, ZFYVE28, NCKAP5, APLP1, SPSB4, TIMP3, GNG4, ATP8A1, ETNK2, SLC35D3, H2AC6, SNAP91, RTBDN, RIMBP2, IGFBPL1, YPEL1, LHX9, MACROD1, SEZ6L2, UNC80, ZMAT4, RD3, PCED1A, CTSF, NRXN1, CHMP2A, KCNQ1, CHRM3, NSG1, MCTP1, WNT7A, SORCS1, ING4, PDZD4, SPTBN4, TMEM74B, DOC2A, RELN, ZNF99, CNTN5, NCAM2, SPINT2, C11orf96, PAK5, IRF6, STXBP5L, CELF3, GPC2, DGKI, EXD3, ATP2B2, SYTL1, TENM1, HDAC5, LMO1, ANK2, KCNQ2, TMEM198, OCA2, FNDC10, CNTN4, LMOD1, BEX2, RNF157, ZNF677, PLPPR5, ASIC4, GRIA4, SLC37A4, UCN, CA11, TMEM59L, TMEM129, SHISA9, CELF4, PTPRC, NECTIN3, ZDHHC15, GDAP1L1, ADAMTS13, VSTM2A, TLE2, P2RX6, YPEL3, ZNF135, HSD17B6, PPM1N, SLC12A3, RAB3C, PEX5L, TMEM266, COL23A1, HRK, NTN3, PTPRN, PTPRU, EYA1, CNTFR, OBSCN, ZDHHC22, CD163L1, AMER3, ABCG1, AMT, EFNB3, GABRB3, UNC79, FUZ, TRAPPC6A, TFR2, ADAMTSL2, DNAJC5G, SRRM3, SLC25A27, HGFAC, ADGRB3, ATP1A3, C12orf76, SNAP25, DGAT2, FAIM2, RBMS3, SLC1A4, MAPT, OPRM1, CNTNAP4, ZSCAN18, RPS6KA6, COL9A3, USP11, GTSF1, RIPOR3, ATCAY, MPPED2, SYNPO, RAMP3, UBXN10, SLC1A1, ARSD, CPLX2, PLEKHG4B, EPHX2, PRCD, KCNN1, ST8SIA3, TSPAN2, C14orf132, NEUROG2, PTCHD1, ROBO2, THSD7A, EFS, MTURN, ACTL6B, OLFM2, ARK2C, EMID1, UNC5A, ABAT, BKGD, N4BP2L1, SCN1A, GNG7, KLHL24, SCN5A, DUSP15, TFAP2B, ATP6V1G2, ADARB2, ERBB4, CPE, EPHA6, PDZD2, PTPRN2, HDAC6, SLC22A17, MST1, CNTN1, MUC15, EVC2, ZNF423, B3GALT1, PCSK1N, IQSEC3, JAKMIP3, RAMP1, CUX2, C12orf57, RPS18, FSD1, LANCL1, DBH, PPM1L, SMIM45, TSHZ3, STKLD1, ADCYAP1R1, CADM2, SLC29A4, PCMTD2, C22orf39, TMTC4, GREB1

Column: pone.0225186.s005.xlsx-Sheet1-DEGs_upregulated_in_the_low_MEIS1_content_thalamus
Caption: were differentially expressed in pons comparing the high and low MEIS1 expression cases (FDR≤0.05, **S3**)  Thalamus DEGs.(XLSX)  Click here for additional data file
Genes (167): KLF15, ADRB1, MASP2, DNAJB4, HSPA1A, ZNF761, CLEC18B, CNTFR, CCDC54, CHORDC1, KCNA3, MAPK4, TSSK4, MMP10, GCNA, GPR4, HIBCH, PLPPR5, VSIR, FUT7, HSPE1-MOB4, HUNK, IQCF1, DCAF4L1, BAG3, CACNA1I, DPEP1, STIP1, TNNT1, CHAC1, LCN10, NPC1L1, DNAJA4, SACK1E, NWD2, PSPN, MLKL, SESN2, TMIE, TMEM79, MICB, TRIM61, RGPD2, ADGRL2, PCBD1, C11orf52, FSCN3, OLFM2, KLHL1, LSMEM1, PPID, NPIPB7, ADGRG6, PERM1, PRICKLE2, SBK1, TSHZ1, HSPD1, CACYBP, HSP90AA1, HSPB1, RIPOR3, ZNF729, LGALS16, FAM90A1, SALL3, ACSBG2, AFAP1L2, EVC2, HSPA4, SERPINH1, FOXD4L1, ZNF852, SIAH2, PLOD1, TMEM95, EGFR, IL3RA, DMRTC1B, MT1G, ACTRT3, MEP1B, DNAJA1, FKBP4, CCNA2, GFRA1, HSPH1, MT2A, HSPA6, PCDH19, CCNP, OIT3, MISP, UPK1A, PNLDC1, HYPK, ZNF516, ALOX15, FOXB1, VHLL, KLHL30, NR1D1, LAMP3, HS3ST4, SMTN, SLC3A2, TRAF2, HSPA4L, MYORG, TENT5A, SPR, CARTPT, ATAD3C, MKNK2, SLC7A5, C17orf67, ZNF473, GYS2, JDP2, SPINDOC, OSGIN1, TM4SF18, PPEF2, SLC25A52, CYP39A1, ZFPM2, MT1M, RAX, JMJD6, HSPA1B, FZD10, P4HA2, CLIC2, MT1F, ADCY10, SIX4, CENPA, CHRNA5, AOC3, BNIPL, LY6K, TCAP, PNPLA1, KLC3, SH3BGR, DNAJB1, ALOXE3, SRRM5, CRABP1, AJM1, EBF3, HS3ST3A1, PYCR1, SLC7A9, ABCC2, LRTM3, ULBP1, BCAR3, HS3ST2, ZFAND2A, KCTD14, NUPR1, HSPA1L, AOC2, DEDD2, LVRN, BEND4
